Paper: PMC12485097
Gene lists read by software from the paper's tables and supplementary files (Rummagene). Names were converted to human gene symbols, whatever the organism studied; row order is not kept.

Column: 42003_2025_8801_MOESM4_ESM.xlsx-transcriptomics-genes-GeneName
Genes (1731): PARG ASIC1 PCDHGA10 SLC9A7 RNF38 RGL1 COPG2 MACC1 FSCN1 ZEB1 EPHA10 NCKAP5L HMOX1 NDC80 ESPNL RAB2B SLC27A5 RAB34 LUM SMIM1 DCLK1 BUB1B SH3RF2 PLXNA3 CDC20 EML3 SNRPB MAGOH NDST3 CORO1B CD70 ITGB4 MTMR11 PRTFDC1 CEP19 BBC3 HYOU1 S100A16 PLD1 ZNF532 ZNF771 TRAPPC6B SORCS1 ATAD3B CXorf38 TMT1A HSP90B1 PHF11 RPL27A MRPL12 HMMR TRPV2 NLGN3 KIFC2 IER5 ARL14EP ERH P4HTM MICAL3 NRM WNT10B EDN1 CHST2 ABCG1 NOL3 QTGAL ZNF316 SEMA5A CASKIN1 KAZALD1 C3orf18 NADK2 TXNRD2 MEX3D BRMS1L NEK2 CWC27 SERINC5 TNFRSF10B ITGB8 SIPA1L2 PAX7 ZNF445 EFNB1 KIAA0040 B9D1 CLTCL1 DYNLL1 KCND1 NKD2 FAM86B2 PDGFA CRYBG1 CAV1 ZNF117 COL27A1 RIPOR2 SEL1L GSTO1 BLOC1S1 TMEM154 SH3BP4 OAS1 TOMM7 CD24 ZNF446 CENPU RAB27B ZFR MAD2L1 FAXC TMEM132E IL17RA GATD3 TTK PTGER1 PHLDB2 NXN MACROD1 DDX39A FAM216B ZNF831 CDCA5 SQOR NEK4 CCDC181 SAMD13 ZNF219 ALDH1A1 ELMOD3 HVCN1 KCNC3 CDH10 PLXND1 CENPM MAFA CTNND2 SMG6 ORC1 TNFRSF19 SAYSD1 FAM76A KIAA1614 GABPA CHMP1B SH2D3A ZNF618 COX14 VEGFA MGMT VWA5A GLIPR1 EFEMP1 SHANK2 RBM5 MED19 ZNF467 TLE2 EXOSC5 GRB10 DDIT4L DBI APOL2 COQ8B MVD USP43 H1-0 BORCS5 RNF19A PPA1 GPATCH8 TBXA2R S1PR2 EFNA1 PELI3 PAPPA NBPF12 FKBP11 ESPL1 ASPM TPX2 ZKSCAN2 HNRNPM WWTR1 GKAP1 ZNF746 NCALD WDR13 SLC39A10 CAVIN2 MRPS25 QRICH2 GPR65 TEDC2 ECEL1 JMY METTL27 SLC39A8 SIPA1 MAP1A RPLP0 PARP3 ST8SIA6 CTSK ZNF174 SDF4 PPP1R12C SRXN1 IDH2 MAPK8IP3 ANKRD54 WFIKKN1 FKBP8 ENO1 OAS3 SLF1 SUCLG2 KCTD16 DPYD EXO1 HSPB6 H2BC15 MTURN NEMP2 ZNF202 PIERCE2 CD44 BEX4 TMEM205 VPS13B SHISA5 ATAD5 ACOX2 PEX7 MOB1B SCN3A PKD1 OTOGL ANLN TFPI COLEC10 PBK MITD1 RHOV ZNF227 SLC16A10 PRSS23 POLG SFR1 CTNNAL1 SOX6 KIF5A RBM6 KIF15 HBEGF NCAPH ST6GALNAC4 OAF ZSCAN31 PLEKHH1 PIP5KL1 KLC3 ABCG2 KLF11 SERTAD1 ZNG1A BICD1 KRT8 PPT2 DUSP9 TMBIM4 PRIM1 NEO1 SPAG4 ADRA1B ROM1 SMURF2 THBD CXCL2 CNFN CSPG5 KRABD3 BCKDHB TCF4 NRG4 TMEM184A TOP6BL GRHL1 FOXD3 AIP RAB3IP HSD3B7 MTHFR ZNF414 MZT2B STXBP6 FAM171B SLC2A3 MPP3 CREB5 PTGFR CAPN1 SENP3 NR2C2 PCDH1 BABAM1 PRSS56 TAF3 FAM167A WTIP S100A2 BICDL1 GPR155 TRO PBX1 TSPAN8 SNRPA ABHD18 ZSWIM8 CEP170B USP6NL GK CENPN ATXN10 DGAT1 PLA2G7 MRPS2 SESN2 FBXO10 SLC39A1 BEND6 GAPDH PLEKHG4 PUS10 DLG1 STMN1 FBLN7 EED FUS ZNF134 GTF2H2C TMEM179B NRBF2 SLC38A5 ADCY1 DNAJB11 PBXIP1 TGM2 SPNS2 UQCRHL CEP85 OAZ1 MANF COL25A1 FYRD1 CCDC88C TCHH FSTL4 ANKS1B SEC11C FAM222A HYAL3 PCDH7 ODR4 TSLP EFCAB11 TAGLN2 EPHB1 HIC1 TKT KCNG2 ZNF470 CDKL1 TLE1 ARL5B FHAD1 FZD2 SH3BP5 SGPL1 APOBEC3C SLC4A2 KRT80 GPATCH2 KCNK12 ABCA10 ACTB CTU2 CDC25B DENND3 ZCCHC24 DAAM1 TRMT112 AKNAD1 DGKI S100A3 CDYL2 FAM20C HABP4 RND1 MSRB1 CDK5RAP2 JAK2 ZNF703 TNXB IFI44L ZNF428 IRX4 RPS25 ASB9 GPER1 SUSD1 CHST8 SPSB4 FAM241B MCM4 ABCA8 RGS2 HBQ1 DNAJC19 SPAG1 UBE2C ADGRG1 NR1H3 CBX4 TPCN1 LCN15 PCBP4 TCTA PAM16 CYC1 PDZD2 PCDHA12 CCDC167 SRSF6 GPRIN3 OS9 RUBCN FAM171A2 CHST11 JTB USE1 EFHD2 PANO1 NALF2 ATP10D EBP SPATA20 TSPAN12 SREK1 ZDHHC23 CELSR1 SLC6A12 ASF1B SOX4 AHCY CAPNS1 SH2B2 H2AC25 LINGO1 TMX4 TIMM8B PUSL1 KDM3A KIAA0825 PKP3 MXD1 LGSN OGA ABHD14B CCDC85C NALCN CREM MISP3 RPSA ZFP36 MXD4 FIBP HMSD CNNM4 MYORG SLC38A6 TONSL CPNE7 CLMP CPED1 SLC25A11 TCF20 ITGA11 MLLT11 CDK5R2 SNRPG EPB41L1 MUC1 ZBTB44 TLE6 NCOA1 ZSCAN32 KIF14 ZGPAT CREB3L4 KRT7 PKN3 KANSL1L OSGIN1 SYT7 MCM8 P3H1 SHISAL1 CDS1 DAD1 ZNRF3 AMH PIN4 NSMCE3 MANSC1 FOXO6 HTR7 NPAS2 CHMP7 EIF5AL1 POLD1 CDCA7 ARL4D YIF1A AP1G2 RBM3 SLC31A1 TLX2 RPH3A SH3BGRL3 YBEY ZBED11 SLIT2 SLC4A10 FAT4 OBSL1 SLC4A7 GCC1 VAV2 ACP3 ESYT1 PHLDB3 TCEAL1 ERBB2 ST6GAL1 KIF18A MT1G DBNDD1 STOML2 MYBL2 IFT20 PLAC9 IGFBP4 ETS2 C1orf53 SLC2A6 GATA3 COMTD1 RIMS4 FOSL2 ATG10 AKR1A1 DYSF CYB561A3 TRAPPC2B CENPS EPS8L2 ARHGAP32 RPS18 ARL13B EME1 TARBP1 DAW1 SEPHS2 LRRC63 IER3 ATP8B4 CABLES2 RHBDD2 PANX2 ISCU DHRSX RABGEF1 CDT1 MROH6 TNRC6C DHX34 BRME1 PLCD4 ZNG1C PLA2G15 TIMM10 COPE RGS3 WDR17 NLE1 COX7A2L SORBS1 FHL1 ZNF768 PSPH SOX8 LMNA RBIS ELOA AOX1 ZFYVE1 UQCRC1 TMEM256 VRK3 HDGF KIF23 MARCHF2 H4C8 TC2N NSUN5 GDAP1 BDP1 LMNB1 MAP3K4 SPINK1 PCIF1 MAST1 CHCHD1 GALM RPA3 PIK3CD HMBOX1 LRAT CKS2 CC2D2B PAFAH1B3 RUFY3 SAMD4B SH3RF3 ISG15 SNAP23 G6PC3 STAT2 SP1 SIX3 SDHAF2 SGK1 PPP1R15A MAP10 PDE1A PDGFRB SKA3 CFAP53 ESM1 COLEC12 EGR1 LONRF2 CXCL5 PEG10 EEF1A2 ST6GALNAC3 ITGA2 NDUFS8 NPTX1 EVPL LAMP3 ABCB4 SELENOK NDUFA11 EOLA1 GTF2H5 TCF25 FBXW9 MAP2 NRTN PILRB GMPPB CD9 MGST3 RRM2 FAM53B TMIE SEMA3A VPS52 NOTCH1 THEMIS2 PPP1R3G HS3ST6 SLC9A5 MYCBP DALRD3 GADD45A CERS4 KIF4A CEP250 ZNF765 ANP32B FOXM1 MFF CRYAB DGKQ IRX3 BICC1 TESK1 FBXL17 GPD2 FOXRED1 SPTLC3 F12 COL6A2 AGR2 DAZL MCM10 HSPB1 ING1 KCNIP3 NDRG4 JUN RFC3 GFUS SULT1A2 MVK PDLIM2 KCNJ8 PARP8 RBM12 ZFYVE9 DEMA1 GAL GRK5 ELMOD1 CDHR1 AMOTL2 EXOC6B UBE2S ETFB PLAC8 CAST RPS6KA2 GALNT5 DLL4 PRICKLE1 GTSE1 ZFTA NUDT18 WDR18 HOXA5 CC2D1A YIPF2 IFNGR1 MAPK12 CRIP2 SMC2 TSPAN5 FGFBP3 ISOC2 GPR35 LBH PKMYT1 ZBTB46 SLC6A6 CIP2A TUBE1 ARHGAP18 GBGT1 ZNF761 CAPRIN2 TMCO6 NDUFA9 RAD51AP1 BRPF3 ATP6V0E2 GMDS GARRE1 DPY19L2 RIN1 ACTG1 ATP5F1B CENPA CAMK2N1 SZRD1 CDC25C GPR22 SEZ6L2 RPL35 BMPER SIRAL2 C4orf46 NDRG2 RASD1 SAP18 PTGS1 PSMB6 SLC8B1 ALDH3A1 FXN CHIC2 ACSS1 ANKS1A KCTD7 MAL2 TRMT9B WDR70 RNF181 DOCK1 KCNS3 BBS5 TYW5 COMMD7 UNC93B1 RBM11 CIMAP1B HES4 NCAPH2 CMTR2 ZNG1B ANKRD9 GSDMD GCH1 ARMC6 KANTR SHOX2 KIRREL3 FAM120B RTEL1 OTOA NFATC4 ERRFI1 EDA2R SLC25A27 QARS1 MBOAT1 ANXA11 PISD TGIF2 PLPPR3 CHAF1A SMYD3 TCIRG1 CHEK2 TMEM92 FZD7 BIRC5 TRIM26 TRIP6 QPRT FBXO4 SLC45A3 SAP30L SYNGR1 SLC25A3 XRCC3 OTUB2 SNCG ZNF641 HJURP CA8 PHEX EGLN1 TRIML2 MEST CDCA3 H2AC14 ZDHHC24 NDUFB8 TUFM AOC3 SERPINE2 TENT5C TMED8 ESCO2 IGFBP6 PCMTD1 SLC33A2 SLPI TRIM68 LAT2 HNMT TLCD2 TK1 RAB11FIP1 RPS27L CEP164 N4BP3 MGLL ASIC3 TUFT1 MED18 DDX3Y CENPV BPGM SACK1G LDHD CDK1 CCND1 GCAT P3H4 FOXD1 REXO1 MYPN CHST1 PPM1E MNX1 MMP1 ALPK3 FAM133B RAVER2 ZNF329 AKR1C3 PNPO ZNF205 MEA1 TESMIN CDCA8 PAXX KCNN4 KCNF1 KNOP1 CA11 HARS2 NDC1 ENY2 APPBP2 RBM19 BCORL1 GADD45G MAN1C1 FANCE AURKB ECT2 TAF12 INKA2 ACTR1B ACSF2 ADGRL2 DNAJC30 TMEM102 FADS2 ACVR1C TGFA ODF2 KIF20B TSPAN15 ZNF623 SGO2 GRIN2C FUOM KDELR1 ACER2 UQCC6 SDHAF1 BEX2 HCFC1R1 PGBD5 LYPD3 DDOST GHDC NR4A1 MTCH1 PRKACB SLC38A4 FOXQ1 ARHGAP11A RPL36 SHKBP1 BLOC1S4 PGGHG DENND2B RHEBL1 C2CD3 SLC35B2 CCDC126 CCDC28A TRIOBP KANK2 KLK1 HPGD DXO PLK4 TRAPPC5 BCL9L FANCI SYTL2 SEC61B PDLIM3 SLFN5 C9orf72 FSTL1 SV2B SERPINB5 GOLGA6L9 ADAM19 AHCYL1 RTN1 LSM7 GNB1L LZTS3 PXMP4 RPAIN EPHA4 VEGFB RPL41 CCNB2 KRT19 RTL5 COX18 TBL3 MAGED1 ZNF324 LRRC27 LRRC40 GPAM DOC2B GLB1L2 NAA80 ERFE IL6R PPP1CA AMOT TOP2A CD226 SNRNP27 TUBG2 DDIT3 GALE PPM1B NTHL1 HEYL RPS6KA6 PKDCC TBCK LRFN3 C1orf115 ZWINT EPC1 FAM111B TTC31 RPL23 SIPA1L1 ZMYND8 PLEKHA6 DNAJC4 C1orf174 RDM1 DAP GLIS2 DCDC2C MERTK ADAMTS6 DEFB1 MXD3 CCN5 OLFML2A UCP2 PLAU FERMT3 MCM5 PET100 CFAP410 SYN2 MRPS18B CASP5 GAD1 MPP2 KIF20A ZNHIT3 PLP2 GLB1L SLC41A1 BEND7 CIT CXXC5 ZNF611 CENPK COX8A SLC29A1 AKAP12 EIF2A NCAPG2 FICD TMEM156 POLR2I WDR54 GNAS VIM H3C2 DIRAS2 STARD10 CCM2 PLCD3 HROB PCDHGC3 UBE2W CD320 BCL2A1 BHLHA15 MTX1 NUDT21 CHCHD5 SELENBP1 CCNB1 EML5 FHL2 ADGRG3 SLC25A25 TAMALIN CAPG LXN CSRP2 PLPP2 PPP1R35 VASN ECSIT TESC CRACR2B DSN1 NOXA1 ANKRD36 BPHL CDKN2C CLDN23 HYAL1 NMB FAM89B HOPX STK10 ANK3 DNA2 RACGAP1 LSM6 TMEM160 ATOH8 PPP4R3B TMEM47 ANKRD1 GINS2 TPM1 OST4 C15orf61 TEX2 KNL1 CD14 LIN9 HERC5 EFL1 SMOC1 PIMREG CHD2 KCTD13 LRCH4 PRRC2A ADM5 SERPIND1 RNF152 SOCS7 PPARA RMND1 TBXAS1 RFNG MIX23 PLAT ABCF2 GPR135 NDUFA12 SRSF3 CHRM3 BARX1 NGRN DOT1L PRX CDH19 HKDC1 ZNF692 MAP2K6 CTSO CBFA2T2 SLC19A3 VWA5B2 KYNU SRSF2 ADORA2B ZSCAN25 PPARD C15orf62 DDX10 PRADC1 TECR NFKBIZ CIB2 NPAS1 CTF1 MOCOS R3HDM2 SYT12 DOK4 SERPINB11 PITHD1 BCKDK ZNF200 HSPB8 KIF2C GJB2 CPLX1 GRIN1 GJA3 UQCC5 NOTCH2 TUBA1A GRAMD1B UBE2QL1 EPHB6 ZBED8 ZNG1E LRRC56 ZWILCH TNFRSF11B SRFBP1 CELSR2 ACAT2 NET1 CLCN5 POLR2F PTRH2 RAB20 GPI PLEKHG1 MAP4K2 ALDH3B1 KCNK2 BCL9 KIF27 DIAPH3 CNTN4 OGT PTGES ZBTB42 SLC25A16 HORMAD1 S100A4 OTUD7B CHAC1 PLA2G12A TGFB2 EIF3I LGALS9B LRATD1 APRT BMP6 FBXO36 GABBR2 BSDC1 SREK1IP1 GRIP1 PHF5A SOX18 NPDC1 ACSS3 CLEC16A PRR11 MCMDC2 RPS14 ADCY7 EFNA5 PRKRIP1 HSD17B14 NDUFS7 SERPINB2 MRPL52 C11orf86 FANCG FOXB1 TSPAN7 SEM1 KATNBL1 HMCN2 GPS1 IFRD2 MDH2 OPA1 BRCA1 CCDC82 CENPI IFITM3 CCDC106 BZW2 PAPSS2 ACOT7 SERPINB1 NFE2L1 EXOC3L4 HPDL ZNF581 LENG1 GSTM2 RGMA CLN8 RNF126 MALSU1 DUSP8 CDAN1 DSP RPL35A MLF1 RPH3AL CEMIP CTSS KDM7A CMTM8 WIPI1 ZNF576 KATNIP EZH1 NIBAN1 FST KCNMB4 SUMF2 RNF103 TNRC18 TMED1 STIL NBPF1 HSPA5 SLC4A3 AMN1 TM4SF20 ABLIM3 FEZ1 PMF1 CENPC GALNT16 NGF ZNF222 G0S2 GOLGA7 PNKP MED10 NIPSNAP3A ANXA1 HRCT1 SEMA3E POP1 NT5DC2 NMU PNPLA8 ZSCAN5A SGTB PIANP TRIM14 GLRX2 NRSN2 CLCN3 HEXA SNX24 NCAPG MACIR DTHD1 NUF2 POLD2 FLNA DIPK1B SEMA3D IDH3G SHROOM2 UBXN1 ZNF274 LSM8 GABARAPL1 TDO2 LMO7 PFDN6 TBC1D3L BEX5 RBMX IFITM2 TWIST2 ETV1 TBX19 DDN CXCL1 IL11 WSCD1 CYP1B1 CCDC61 ZNF780A DOK5 PHF19 NCAPD3 PDSS1 BST1 NUAK2 GAMT TRAPPC10 ZNF350 HOXB8 CENPE NUPR1 RAB39B TMEM50B ZXDA KIAA1958 LAMA2 CCDC112 SATL1 BUB1 FAM177A1 RABGGTB HNRNPD MTUS1 RABIF CACNG6 PLK1 FYN PIGO SLC45A4 CMPK2 CCDC154 PRKCB PUM3 PMAIP1 KIDINS220 SOX9 ESYT2 AKR7A2 SMC4 NUDT1 C18orf54 FAH MVP TBC1D16 CENPF ZSCAN29 SESTD1 FEM1C SMARCA1 ZNF592 GLMP NEIL3 EIF2S3B NGEF MALL ADRA2C ZG16B OXA1L PPP4R4 TMEM107 ESYT3 ORAI3 DNASE1L1 SERPINH1 DRC10 EPHB2 SHANK3 SYNGR2 RNF150 SCRN2 RAB40B CMBL KDELR3 SPC24 CTSV PPL CCNA2 RALGAPA1 CPM RIPK1 PLGRKT CKB LIN7B RALGAPA2 KIF11 RPS27 NPC2 ELOVL7 PRPH DACT1 RARB KIF22 LIMD1 TSPAN4 ABCC9 PTCHD4 NRGN NME1 RPL38 CRLF2 CCDC9B GEN1 USH1C TMEM255B ZNF749 NCKAP5 CDK14 DSC2 SULF2 ITGB5 DTYMK NCBP2 DAPK1 ORC3 SORBS2 MUC5B FAM110A MVB12A CHRNA9 AOPEP TPMT FAM131C BATF3 KIF3A SHROOM3 MKI67 CMC1 MATN2 SPAG5 SUCNR1 TTC39B DDR1 ATP1A1 NT5DC1 CCN1 MRPL36 PSTK ACADS ANKMY2 SRD5A1 SRM ZNF71 TGFB1I1 AREG CDKN1C RENBP HSD17B8 TROAP IGF2BP2 AGMAT MRPL33 LGI2 JRK CALHM2 ARHGAP19 FBXO2 IL17RE ITGA6 UNC5B CERS1 NPTX2 LOXL3 ABCB1 PTTG1 ZNG1F CROCC TRPT1 NEURL1 ABCA1 CYSTM1 PIK3AP1 NEK10 ZNF512 NOC4L AURKA AMIGO2 TRIM47 ATF3 TMEM216 HMX3 RUNDC3B CYP2R1 NPIPB11 PROSER3 SHCBP1 UHRF1 ZGRF1 KIF21B AXL SACK1D KCNH3 NCAM1 SLC37A4 ARL6 RGS19 C2orf72 GSTO2 FAM43A TKFC HOXA2 SLC30A1 CRHR2 SLC17A9 SGSH ZNF322 CHST6 VASH1 LRRC75A CYP26B1 TSPAN9 PEX10 TOR1B DLGAP5 PEMT ZNF845 PCLAF PRDX2 NDUFAF2 SPP1 DYNC2I2 PSPN CSRNP2 LY6E LGR4 NKX3-1 ATP5PO PSENEN RPL37 SLC15A5 TNFSF12 DHRS3 SLC75A1 DNM3 DRC2 WDR7 GCA CD151 TMEM101 FARP2 HELZ2 GIPR S100P VPS37D ATP5F1D GALK1 LDHA ELOF1 ULBP1 SYNE3 RUSC2 MARVELD1 PKM INTS13 NVL KIAA0513 THOC6 RTTN C1QTNF6 NDRG1 FOXO3 PPP2R1A MYL9 ZBTB8A HOXA3 TP53INP1 VRK1 MATN3 KRT18 STK32A ST8SIA2 MT2A ECH1 NAAA GPAA1 CELF4 VIT ASTE1 MTLN PFDN2 TMOD2 SLC16A6 E2F1 SH3GLB2 RCAN3 GSG1L2 WBP4 FHOD1 TRAIP LDHB PTP4A3 FOXO4 TNFRSF12A PPP1R13L RAB26 HS6ST1 OTUD1 NCAPD2 TM4SF18 PDP1 RIN2 PRKAB2 SNX14 NECAB3 CCDC71L DKK1 DCTPP1 DMPK POGLUT3 PRTN3 ZNF862 GIPC3 RAB1B PC CENPW NOP10 PKIA GSAP PIGB CEP55 CDKN2D RFX2 CLDN4 ITGB3BP RFPL2 ICAM1 MEGF8 NPRL3 IQCM PTS UBA6 RPL30 INO80C EOLA2 PPIL6 BLM HAP1 BRD2 FBLL1 DTL MPLKIP SKA1 SEPTIN1 SCARB1 GREM2 FAM229B TM2D2 KATNB1 SLC25A10 TIMM50 ADAMTS9

Column: 42003_2025_8801_MOESM4_ESM.xlsx-transcriptomics-genes-Number
Genes (1728): SYN2 BPHL PAPPA MLF1 SLC39A10 DRC10 PMAIP1 VWA5B2 CAPNS1 RAB3IP AMIGO2 KYNU LRAT KCND1 RPSA MVK SYT7 EOLA1 OPA1 TRIP6 MICAL3 CTF1 FOXO3 CCDC88C ZNG1E DOC2B CCDC106 DDN NEO1 GSTM2 RPH3A ST6GALNAC3 KCTD16 PSPN GLB1L2 CAPG EFNA1 PUS10 SV2B TOP6BL HSPB6 CD9 NGRN COQ8B CHST1 DGKQ CASP5 F12 DAZL DUSP8 PPP4R4 DAPK1 IL17RA PNPLA8 KIAA1614 CDCA5 COPE LGALS9B SRD5A1 SLC6A12 CEP85 WFIKKN1 PRKRIP1 LMO7 OST4 PLD1 PCLAF HOPX SYT12 PPP1R12C MUC5B KANK2 SGTB IRX4 GJA3 TMEM179B LRRC75A ETV1 BATF3 ZNF618 CDC25C NADK2 CENPK NEMP2 TMEM107 PPP1CA TAMALIN IGFBP4 COL25A1 SRSF6 SLC30A1 RPS27L ODR4 ITGB4 LRRC27 PRKAB2 RPLP0 ACTR1B SLC38A6 G0S2 HS3ST6 MTUS1 ESYT3 MAPK12 FIBP MVP FBXO36 LRRC63 RABGEF1 FARP2 PIANP MAGOH NCAPH ATP10D TMEM205 RUFY3 PHLDB2 TSLP AOPEP DDR1 GTSE1 MERTK PIP5KL1 IFITM2 ORC1 DMPK MMP1 MTHFR NAA80 CMTR2 ULBP1 SOX6 TTC31 DOCK1 CASKIN1 TESK1 PRDX2 TBL3 KNL1 SEM1 SERTAD1 SEPTIN1 GTF2H2C MZT2B TSPAN4 TRPV2 KLK1 ZEB1 OBSL1 MRPL36 MANF TRAIP XRCC3 DLG1 ING1 IL17RE EML3 KIAA0825 EPHA4 UQCRHL TC2N LSM6 CPM HOXA5 HEYL ERH ABCB4 ANK3 MCMDC2 TMEM184A DAW1 AKR1C3 EPHB6 PHEX H1-0 CD151 DNAJB11 DEFB1 PRIM1 GOLGA6L9 CBX4 H2BC15 RPS14 ACOT7 SEPHS2 KRT80 GPATCH2 PDSS1 CROCC QARS1 TMEM50B PPP1R35 OAZ1 NT5DC1 AKR1A1 NDUFAF2 KCNK12 CEP170B OAS3 SEC11C TRIM14 MACIR HELZ2 BEND7 RPL41 SPTLC3 RIN1 ZNF611 FAM111B S100P GAPDH NPC2 NDUFA11 RAB27B CYB561A3 GSTO1 DENND2B PHF19 PTGER1 ORAI3 ST6GALNAC4 ZGPAT HBQ1 SLC35B2 MED10 FBXO10 KIF20A SEL1L PTCHD4 CLMP ATAD5 PEX7 CXCL1 LRATD1 AREG APPBP2 TRMT112 PRPH PKN3 TPM1 CLEC16A BUB1B ZSCAN32 LSM8 ZNF576 PAPSS2 DOT1L IFI44L ANKRD1 GPR135 UBE2C SREK1 NCAPD2 POLR2I ITGB8 ARHGAP19 NVL GLIPR1 NUDT18 ST8SIA6 AURKA CENPE INO80C ACTB NOTCH2 CENPF WDR7 PSPH CDKL1 ARL13B KATNB1 AGMAT GLRX2 ZNF768 SERPINB2 TPCN1 TROAP SQOR DAP RPL23 NKX3-1 LMNB1 EPS8L2 TBCK CSRNP2 CORO1B DOK5 FSTL1 TMED8 VEGFA PPP4R3B SORBS1 SLC9A5 MARCHF2 PTS GBGT1 CENPI KIF27 CIP2A GRB10 LAMA2 ACOX2 ARMC6 BCORL1 GSDMD GALE ATP5F1B NR1H3 KAZALD1 KNOP1 SNX14 FAM110A ALDH3B1 ITGA6 ZNF581 YIPF2 LBH ENO1 PRTFDC1 AMOT PLCD4 ST8SIA2 ITGB3BP EVPL FBXO4 PPP2R1A TKFC RALGAPA2 NALCN MCM10 RPL35A SIPA1L1 PPP1R13L KIF20B EBP BEX2 C9orf72 CTSV HEXA NXN TNRC18 ZNF324 PPM1B HMSD KIF2C FUOM CCND1 UCP2 RBM3 SUCLG2 TNFRSF12A ZNF765 TRIM47 LIMD1 IFNGR1 SEC61B NKD2 SNRNP27 FHAD1 NPDC1 DSN1 UHRF1 C4orf46 GFUS BDP1 HNRNPM DKK1 SLC25A27 NCAPH2 PIN4 ELMOD1 WTIP PIERCE2 GPD2 SYNGR2 CALHM2 HMX3 GIPR SLC2A3 OTOGL SPNS2 NSUN5 ANKRD36 NME1 GALM RUSC2 ABCC9 TNRC6C IER5 MRPL33 HOXB8 NR2C2 GNAS ZNF592 SFR1 RPL38 HES4 COX8A EXOC3L4 PITHD1 TRAPPC6B TRIML2 MARVELD1 PSMB6 GDAP1 USE1 PRRC2A PFDN6 AURKB PLGRKT HPDL RFC3 JTB BLOC1S4 FAM167A ZNG1C SRSF3 ZFYVE1 C2CD3 APOBEC3C MSRB1 SLC33A2 ISG15 CD14 SNCG PCDH7 DNAJC4 MXD3 CA8 FAM89B TMEM47 UBE2QL1 CREB5 NRBF2 MAP3K4 PLA2G7 SLC29A1 FOXD3 ZNF274 MT2A TUFM BLM SLC2A6 NDRG2 DEMA1 EOLA2 EEF1A2 MCM4 UQCC5 PPA1 TM4SF20 SRSF2 TEX2 SLC75A1 DDIT3 VEGFB ZSCAN25 TNFRSF19 FAM120B PNPO NDRG1 DTHD1 SEMA5A MAFA KIF18A LCN15 MPP2 WSCD1 ASTE1 SPAG4 GABPA TNXB ATP8B4 FERMT3 GADD45A VPS52 CLCN3 CYSTM1 TONSL SNAP23 NBPF12 KCNK2 NT5DC2 OSGIN1 ZXDA RTL5 SLC39A1 CEP55 CDH19 ZNF623 RPL35 PDLIM2 CNTN4 BRME1 PLAT BORCS5 LAMP3 SELENOK KCNG2 FAM86B2 IGF2BP2 PBX1 STK10 CHEK2 KIF21B KIAA1958 MALL SLC41A1 CENPA CRIP2 ANXA11 PIK3AP1 ACER2 CEP164 ABCA1 POGLUT3 ERFE MRPS2 DYSF TYW5 CHRNA9 ZFR SHKBP1 ZNF862 CDCA8 TSPAN7 SH3BGRL3 CDHR1 GPS1 KLF11 SHROOM3 HDGF CRACR2B CAVIN2 CREM TRAPPC5 RPA3 PIGB NUAK2 SMURF2 MEA1 CEMIP LGI2 SLC4A3 ASIC1 TRPT1 GABARAPL1 DNA2 BCKDK SLPI LGR4 SESTD1 AHCYL1 CELF4 LIN9 NAAA RAB20 RASD1 COX18 ABCA8 DNAJC19 RNF126 CTU2 PIMREG CCDC61 PDE1A LRRC56 RABGGTB PRR11 DIPK1B MNX1 ALDH3A1 RBIS TSPAN8 PROSER3 NMU KATNBL1 SERPINH1 SLC17A9 PLXNA3 MACC1 ITGA11 CERS4 IL6R PFDN2 PBXIP1 TUBE1 VRK3 AMH LY6E KIAA0040 SLC4A7 CLCN5 C15orf62 TTK ATP5PO ZNF446 SORCS1 NOTCH1 SCRN2 COL27A1 SIRAL2 SERPINE2 RUBCN CABLES2 KCNJ8 ORC3 ZNF746 NIPSNAP3A RNF19A SMIM1 SLF1 RMND1 LONRF2 GKAP1 ZNF350 AKNAD1 CYP1B1 MRPS18B ZBTB8A HVCN1 CHMP7 ZNF641 SKA1 DCDC2C KRT18 ACVR1C EFEMP1 FZD2 HSPB1 RFPL2 MTX1 ECSIT EPC1 NDUFS7 IL11 SLC15A5 MYCBP NPTX1 HORMAD1 PCDHA12 NUF2 BUB1 GALNT5 SACK1D GAD1 FYN NSMCE3 KIF14 CPNE7 TCF20 C1QTNF6 DACT1 TUBA1A ZNF227 SHANK3 CTNND2 RIMS4 GLMP SERPINB11 SCN3A DGAT1 TLCD2 CYP26B1 ZNF71 NDUFB8 TMCO6 UBE2S FAM222A KCNF1 KIF23 HARS2 FAT4 CYP2R1 OXA1L GCAT RAB11FIP1 CCDC28A ZMYND8 KRABD3 HNMT TCF4 TRAPPC2B USP43 NEK4 ZBTB46 NDST3 PRX OGA ZFTA RAB1B NGF KIF11 PRICKLE1 CEP19 SGK1 PPARD BICD1 COLEC12 ZNF761 PCDHGA10 ANKS1B LENG1 DLGAP5 COX14 ZNF470 ARHGAP32 PET100 MTCH1 CXXC5 C11orf86 NCKAP5 BBS5 QTGAL HSP90B1 APOL2 ASIC3 ST6GAL1 RNF152 AMOTL2 ELOVL7 DAD1 MAN1C1 MYPN BCL9L PPT2 SOX9 TEDC2 PUM3 BRD2 TBC1D16 GCH1 DCTPP1 DHRSX CAPRIN2 HBEGF ESYT1 PISD CLDN23 TMEM160 MANSC1 SLC31A1 NCAPG2 RPH3AL GSG1L2 TAGLN2 NRG4 CCM2 SLC25A10 TPX2 MOB1B DCLK1 C1orf174 FAM241B BMPER ZBTB42 REXO1 CENPU NRSN2 ABCF2 HERC5 ZFYVE9 CHCHD5 NDUFA9 MRPL52 OAF SZRD1 CPED1 ARL5B DNM3 FAM76A AKR7A2 PTP4A3 CDCA7 ECEL1 MACROD1 CDC20 SLC16A6 KIF22 IDH2 ZNF831 TENT5C TM2D2 VPS13B S100A16 RBM11 NLE1 EZH1 PDP1 BCKDHB NECAB3 AGR2 HIC1 CD320 MAP10 MAP2K6 SIX3 PTGFR BARX1 WDR54 SOX4 PANO1 CRHR2 DRC2 CDAN1 RPL36 BST1 SERINC5 TMEM216 MVD COL6A2 CCDC154 MITD1 TRIM26 SRM CCDC181 NEK2 TM4SF18 GLIS2 MPP3 ZNF322 VASH1 DHX34 SH2D3A TPMT CC2D2B BZW2 BRCA1 FAM20C ETFB TCTA GPAM RNF38 CMPK2 AKAP12 UBXN1 SLFN5 CCNB2 EPHB2 PLCD3 IRX3 DNASE1L1 ACADS BLOC1S1 RGL1 RABIF RPS18 PTTG1 IGFBP6 MKI67 ZNF222 EME1 MBOAT1 CXCL2 ATP1A1 CCDC9B STAT2 RHEBL1 FLNA ANKRD54 RPAIN TBXA2R GADD45G FOXD1 NPRL3 PDGFA PCDH1 PEG10 RAB34 PCDHGC3 CCDC126 RBM5 MYORG IFRD2 ZNF329 GPER1 SLC25A3 TMBIM4 SACK1G FANCG POLD2 DALRD3 FST HJURP ZNF202 STOML2 PLK4 CD24 SH3BP5 SPINK1 DPYD RPS6KA6 DNAJC30 CIT QPRT CENPS FOXM1 SH2B2 S1PR2 C3orf18 FHOD1 FANCI MXD1 DIAPH3 CNNM4 ROM1 MATN3 RARB ZNF200 ITGB5 SGSH KIF3A MYL9 TUFT1 ATOH8 TARBP1 OLFML2A PKM NDRG4 EPHB1 MGLL ANLN H2AC25 KDM3A SLC25A16 NR4A1 WWTR1 MXD4 GABBR2 CRYAB TBX19 HOXA3 SYTL2 NPAS1 ABLIM3 PXMP4 PAM16 PTGS1 PHLDB3 COX7A2L DSC2 CLTCL1 TSPAN5 NPIPB11 SERPINB5 ZNRF3 GAL DIRAS2 PLP2 CCDC112 SLC25A25 CACNG6 EED C2orf72 HNRNPD ESCO2 SLC27A5 CMTM8 FYRD1 PRKCB SULF2 OTUD1 ADAMTS6 POLR2F NBPF1 IER3 ZNF771 PCIF1 ANP32B CXorf38 SNX24 CD70 DOK4 PLA2G12A CLDN4 PMF1 DXO DHRS3 PLAC9 SLC6A6 E2F1 SAYSD1 LINGO1 NCALD ACSF2 MAD2L1 CHAF1A PDLIM3 TLE1 GCC1 WDR70 FHL2 WDR13 ATF3 MLLT11 SMG6 MEST NCAPD3 SIPA1 ZNF845 ITGA2 OTUB2 NCAPG JMY MAPK8IP3 NCOA1 FAM216B FAM171A2 CBFA2T2 MEGF8 SNRPA ADORA2B ZWILCH MAP4K2 FHL1 RCAN3 FAM177A1 RACGAP1 TNFRSF11B ABCG2 ZFP36 S100A4 CIB2 PKP3 CRYBG1 PLAU GREM2 UQCRC1 KIF5A FOXQ1 GOLGA7 ABCB1 EIF2A KIF15 VIM PLEKHG1 CHD2 SMOC1 CDKN2C SHOX2 MALSU1 GNB1L TK1 AMN1 PCMTD1 KATNIP CHAC1 NFE2L1 CSPG5 TMEM156 EFHD2 GPI FOXO6 G6PC3 GPAA1 COMTD1 UBA6 CCDC85C CDYL2 KIDINS220 SEMA3E ZNF428 RNF150 KANSL1L SERPIND1 EGLN1 HSD17B14 SUSD1 SLC25A11 HMCN2 HPGD DUSP9 CLN8 CHMP1B TMEM132E PELI3 LUM IQCM H4C8 TLX2 TMED1 TSPAN12 BRPF3 THBD NMB NCAM1 ABCA10 INTS13 PNKP HYOU1 SLC37A4 ZNF316 SPC24 HS6ST1 IFT20 PLPP2 P3H1 GSTO2 MTLN OTUD7B TMEM154 CENPV KCNMB4 LDHB SLC9A7 GK FKBP8 PLPPR3 PHF11 LRFN3 PTGES GRHL1 ARL4D ZNF692 LZTS3 IDH3G LSM7 SPAG1 CCDC82 HSD3B7 NPAS2 BMP6 ZNF445 TECR TCHH HSPA5 PC RAVER2 ADAMTS9 SYNE3 TRIM68 MTURN OGT ATP5F1D RIN2 FAM229B WDR18 GALNT16 FANCE RFNG ACTG1 RPL30 CMC1 HMBOX1 SMARCA1 KDM7A KIRREL3 TRIOBP CPLX1 METTL27 CDK14 NUPR1 KCTD7 CKB DDIT4L QRICH2 BEND6 SREK1IP1 DSP TBXAS1 TMEM92 SNRPB ZCCHC24 PLEKHG4 PILRB CDK5R2 CDK1 FBXO2 KCNN4 YBEY CNFN PKDCC TGFA NLGN3 MRPL12 CREB3L4 RUNDC3B ZNF703 GPR22 DYNLL1 TLE6 GLB1L PLXND1 SLC4A10 SH3BP4 SGO2 NDC80 BSDC1 MGST3 ZNF414 TMX4 FAM133B TGFB1I1 BCL9 FXN TAF12 MCM5 SPP1 CTSO ELOA STARD10 TRAPPC10 DTYMK FGFBP3 MISP3 FADS2 MGMT FAM53B HAP1 KLC3 KRT8 NUDT1 PDGFRB B9D1 SMC2 CMBL MCM8 ZNG1A FICD TOR1B MED19 CFAP53 ADGRL2 ASB9 FBLL1 FAH NIBAN1 NOL3 RGMA LDHA FOSL2 FSCN1 CHST11 PKIA GRAMD1B RIPOR2 NTHL1 EFNA5 UQCC6 C1orf53 GRIP1 NCBP2 RPS27 KCTD13 EPHA10 THOC6 HMMR VIT POLD1 PTRH2 FOXB1 NDC1 CDH10 C15orf61 ELOF1 MAL2 SERPINB1 TGM2 RAB26 CAPN1 RRM2 PPL MUC1 PLAC8 PSENEN ECT2 CCDC71L PRKACB NPTX2 SPATA20 APRT SYNGR1 ATG10 COLEC10 CIMAP1B MPLKIP ZNF512 MAST1 RGS19 NOC4L TIMM8B SUCNR1 ARL6 CD44 ZNF780A PBK BEX5 DDX39A SAP30L CDCA3 ZDHHC23 COMMD7 HYAL1 CHST2 C1orf115 PEMT GINS2 TOP2A TKT SATL1 UNC93B1 H3C2 PGGHG OTOA EIF5AL1 TIMM50 KDELR1 ZNF467 SKA3 TDO2 HTR7 HRCT1 RAD51AP1 FEZ1 RAB2B BABAM1 GARRE1 ENY2 RAB40B PPP1R15A PSTK DBI HMOX1 TFPI NEURL1 RNF181 RTTN DGKI JUN ATP6V0E2 NDUFS8 TMEM255B VASN RPS6KA2 ADRA2C EDN1 SDF4 ADGRG1 HSPB8 FOXRED1 EFL1 SLC19A3 CKS2 ZNF174 PKMYT1 CFAP410 BHLHA15 TNFSF12 HABP4 GEN1 JRK PLEKHH1 AOC3 PPIL6 RND1 CDT1 SHANK2 SPAG5 SRFBP1 TCF25 MATN2 ERBB2 BICC1 CCN5 GRK5 FBXW9 STMN1 PAFAH1B3 SORBS2 PARP8 ACSS3 MAP2 GSAP LOXL3 VWA5A SDHAF2 ATXN10 RGS2 ZNF532 CHST6 HKDC1 TMEM256 ACP3 IFITM3 ZSCAN29 PRSS23 AP1G2 LYPD3 CENPW NET1 VRK1 CAV1 PPARA MEX3D VAV2 TRO AHCY CCN1 ISCU TAF3 SLC38A4 SULT1A2 MFF KDELR3 CCDC167 ANKS1A POP1 EIF2S3B ANKRD9 USH1C NDUFA12 CERS1 LRCH4 RIPK1 TESMIN TMEM101 SHCBP1 FZD7 ZSCAN31 CWC27 KCNH3 SAMD13 TWIST2 SAP18 NEK10 ZNF749 SIPA1L2 MED18 UNC5B RBMX EXOC6B ODF2 RHOV TUBG2 RPL37 TCIRG1 TMOD2 GPRIN3 PUSL1 POLG H2AC14 TP53INP1 SMYD3 ZNF134 UBE2W PARP3 SHISA5 KANTR MRPS25 WIPI1 BEX4 MROH6 LIN7B SRXN1 SAMD4B SLC45A3 GMDS BRMS1L ESPNL ZSCAN5A SUMF2 FKBP11 EFCAB11 ZSWIM8 ZGRF1 CYC1 FAM43A PPP1R3G CTSS MTMR11 S100A3 TSPAN9 EXO1 GRIN2C ZKSCAN2 MIX23 GPATCH8 FBXL17 PANX2 SNRPG RAB39B TMT1A ZDHHC24 GIPC3 SHISAL1 RTN1 HOXA2 ISOC2 GCA ERRFI1 CHRM3 CRLF2 PRSS56 FAM131C RFX2 EIF3I THEMIS2 ADCY7 PDZD2 CHST8 CDKN2D VPS37D DDOST OS9 SLC16A10 PLK1 TXNRD2 TSPAN15 SH3RF3 DDX3Y ASF1B ASPM SLC8B1 CCNA2 P4HTM JAK2 TLE2 CENPM INKA2 CELSR1 DENND3 KIAA0513 LGSN EML5 RNF103 EGR1 ZNG1F ABHD14B HCFC1R1 TESC ETS2 GJB2 PGBD5 EFNB1 ADGRG3 GPR155 RBM19 OAS1 SGPL1 GRIN1 PRADC1 NRM NOP10 STK32A PRTN3 TIMM10 SOX8 ARHGAP11A GATD3 RENBP DPY19L2 KCNC3 NUDT21 SPSB4 S100A2 ZBED11 PIK3CD PKD1 LMNA ANKMY2 SLC4A2 SLC45A4 YIF1A KRT7 KRT19 CA11 SOCS7 CDKN1C LDHD ESM1 PIGO SCARB1 PCBP4 NFATC4 TRMT9B NRTN ACAT2 CTNNAL1 PHF5A FOXO4 ARL14EP ACSS1 SENP3 HROB CDS1 CEP250 R3HDM2 TGIF2 GPR65 FUS ADRA1B STIL RPS25 P3H4 MYBL2 NFKBIZ STXBP6 RHBDD2 GTF2H5 FAXC NCKAP5L RBM6 GATA3 ZBED8 KCNS3 SLIT2 WDR17 FBLN7 RGS3 ESPL1 ALDH1A1 NGEF CD226 SEMA3A CENPC DAAM1 GPR35 RDM1 ZNF219 BCL2A1 RPL27A GHDC CHCHD1 SEMA3D RBM12 SLC39A8 ABHD18 BIRC5 CC2D1A LRRC40 HYAL3 ZG16B USP6NL ESYT2 SEZ6L2 FSTL4 PAX7 ZWINT NOXA1 ADCY1 LAT2 ZNHIT3 MDH2 DYNC2I2 CSRP2 WBP4 ATAD3B ANXA1 PARG TNFRSF10B ZNF205 BPGM ABCG1 AOX1 ELMOD3 DTL RALGAPA1 PPM1E ADAM19 SDHAF1 TTC39B GMPPB TBC1D3L WNT10B TMEM102 RTEL1 CXCL5 NEIL3 COPG2 C18orf54 KIFC2 SH3RF2 ALPK3 ZNG1B AIP FEM1C SMC4 CHIC2 LXN NRGN EXOSC5 SHROOM2 ZBTB44 MT1G FAM171B TCEAL1 TOMM7 CTSK SOX18 N4BP3 EPB41L1 KCNIP3 BICDL1 ADM5 DLL4 SLC38A5 MAGED1 ARHGAP18 KIF4A SESN2 DDX10 PEX10 SH3GLB2 AXL SELENBP1 GALK1 PLEKHA6 TGFB2 TMIE GAMT ECH1 CDC25B CCNB1 HSD17B8 BBC3 NALF2 MOCOS CAMK2N1 MVB12A EDA2R ICAM1 MAP1A CENPN CDK5RAP2 PLA2G15 DBNDD1 SP1 CELSR2
